Gene lists read by software from the paper's tables and supplementary files (Rummagene). Names were converted to human gene symbols, whatever the organism studied; row order is not kept.

Genes (649): ABCA5 ABCC3 ABCC8 ABRACL ACAA2 ACSS3 ACTA2 ACTG2 ACTL6B ACTN1 ADAM12 ADAMTS1 ADAMTS4 ADAMTS6 ADCY2 ADCY8 ADCYAP1R1 ADHFE1 ADORA1 AEBP1 AGAP4 AHNAK2 AKAP12 AKR1C3 ALDOC ALOX5AP AMZ1 ANGPTL2 ANGPTL4 ANXA1 ANXA2 APC2 APLN APLNR APOC2 ARL4C ARPP21 ASCL1 ASIC1 ASIC3 ASIC4 ASS1 ATCAY ATOH8 B3GAT2 BACE2 BCAN BCAT1 BCL2A1 BCR BEST3 BHLHE40 BMP2 BRINP2 BRSK2 BST2 BTBD17 C16orf89 C1QL1 C1R C3 CA12 CA2 CA3 CACNG2 CACNG4 CADM2 CAP2 CAPG CARD16 CASP4 CASQ1 CATSPERZ CAV1 CAV2 CAVIN1 CAVIN3 CBR1 CCDC3 CCDC8 CCL2 CCN4 CD163 CD248 CD52 CD58 CD93 CDH10 CDH20 CDHR1 CELF3 CFH CFI CHGB CHI3L1 CHI3L2 CHL1 CHRNA9 CHST6 CHST9 CLCF1 CLDN10 CLDN11 CLEC5A CLIC1 CNDP1 CNR1 CNTFR CNTN1 CNTN2 COL1A1 COL1A2 COL3A1 COL4A1 COL4A2 COL5A1 COL5A2 COL6A2 COL6A3 COL8A1 COL9A3 COX7A1 CP CPPED1 CPQ CRB1 CRB2 CRIP3 CRLF1 CRTAC1 CRYAB CSDC2 CSMD3 CSRP1 CSTA CTHRC1 CTSZ CTTNBP2 CXCL10 CXCL14 CXCL8 CXXC4 CYB5R2 CYP27A1 CYP2E1 DBNDD1 DCAF5 DCN DCTD DCX DDR2 DEPP1 DGCR6 DHRS2 DIRAS3 DISP3 DLGAP1 DLL1 DLL3 DNAJA4 DPYD DSCAM DSCAML1 DUSP26 DUSP5 DUSP6 DYNLT3 DYNLT5 EBF4 ECRG4 EFEMP2 EFNB2 EFS ELFN2 EMILIN1 EMILIN2 EMP1 EMP3 ENC1 ENHO ENPP2 ENTREP1 EPHB1 ERMN ESM1 ETNPPL ETV5 EVA1C EYA1 EYA4 F13A1 F3 FABP3 FABP5 FABP7 FAM110B FAM114A1 FAM133A FAM167A FAM181A FAM181B FAM20A FAM20C FAM222A FAM50B FAS FBLN1 FBLN5 FBLN7 FBXO17 FCGBP FCGR2B FCGR2C FCGR3A FERMT1 FGF12 FHL2 FKBP9 FLNC FLRT1 FMOD FN1 FPR1 FRMPD3 FSTL1 FTL FUCA2 FXYD1 FXYD2 FXYD6 G0S2 GABBR1 GABRA3 GABRB3 GADD45G GALNT13 GAP43 GBP1 GDAP1L1 GDF10 GDF15 GFRA1 GJB1 GNG12 GPD1 GPNMB GPR17 GPR37 GPR65 GPX8 GRB14 GRIA2 GRIA4 GRID2 GRIK2 HAMP HAPLN1 HDHD3 HES6 HEYL HIP1R HLA-B HLA-DMB HLA-DOA HLA-DPA1 HLA-DPB1 HLA-DQA1 HLA-DRA HMOX1 HMX1 HOXA10 HOXA4 HOXA5 HOXA7 HOXD10 HOXD11 HP HPS1 HSPA6 HSPB1 HSPB6 HTATIP2 HTRA3 IBSP ICAM1 ICOSLG ID4 IFI30 IFITM10 IFITM3 IGF2BP3 IGFBP2 IGFBP3 IGFBP6 IGFN1 IL13RA2 IL17D INA INSYN1 ISG20 ISLR ITGA5 JPH3 JPH4 KCNB1 KCNE4 KCNE5 KCNIP2 KCNIP3 KCNJ11 KCNN2 KHNYN KIF21B KLF15 KLHL4 KLK6 KLRC2 KLRC3 KLRC4 LAMB1 LAMC1 LDHA LGALS1 LGALS3 LHFPL3 LIF LINGO1 LITAF LIX1 LNX1 LOX LOXL1 LOXL2 LPAR1 LRATD2 LRIG1 LRP1B LRP2BP LRP4 LRRC61 LRRN1 LRRTM4 LTF LUM LUZP2 LZTS1 MACROH2A2 MAG MAL MAN1C1 MAOB MAP3K7CL MAPT MARVELD1 MAST1 MBP MCAM MCUB MDK MEGF11 MEOX2 MET MFAP2 MGAT4C MGP MMP11 MMP14 MMP9 MN1 MOG MOXD1 MSN MSR1 MST1 MSTN MT1G MT1M MTSS2 MX1 MYADM MYCN MYH7 MYL12A MYL9 MYLK MYO16 MYOF MYT1 NAMPT NDRG1 NDRG2 NEU4 NIBAN1 NIPSNAP3A NKAIN4 NKD1 NMB NMNAT3 NNAT NNMT NOG NPIPB6 NPIPB9 NPNT NPTX2 NQO1 NRN1 NSG2 NTNG2 NTRK2 OCIAD2 OLFML3 OLIG1 OLIG2 OMG OPHN1 OSMR OSTF1 P3H2 PADI2 PAMR1 PCDH15 PDE2A PDGFA PDLIM1 PDLIM3 PDLIM4 PDPN PHACTR3 PHF21B PHLDA2 PHLDA3 PHYHIPL PI3 PID1 PINLYP PKIB PLA2G2A PLA2G5 PLAAT3 PLAT PLAU PLAUR PLBD1 PLIN2 PLP2 PLPP2 PLPPR1 PLS3 PLSCR1 PLXND1 PNPLA4 PODNL1 POPDC3 POSTN PPCS PPFIBP1 PRLHR PRPS2 PRSS23 PSD2 PSRC1 PSTPIP1 PTCH1 PTGR1 PTPRT PTX3 PYGL QNG1 RAB32 RAB34 RAB36 RARRES2 RASA4 RASA4B RASL10A RBP1 RCAN1 RCOR2 RFTN2 RGN RGR RGS14 RGS16 RGS4 RGS9 RHBDL3 RIPPLY2 RNASE2 RND2 RPL39L RPRM RTN1 RUBCNL RUNX1 S100A11 S100A13 S100A4 S100A8 S100A9 SAA1 SAA2 SAMD11 SAPCD2 SCG3 SCIN SCN3A SCN3B SCRT1 SDC4 SEC24D SEC31B SEC61G SEL1L3 SELENBP1 SELENOM SELL SEMA3A SEMA3D SEMA5B SERPINA1 SERPINA3 SERPINA5 SERPINB1 SERPINE1 SERPINF1 SERPING1 SERPINH1 SEZ6 SEZ6L SFRP2 SFRP4 SH2D4A SH3GL2 SHD SHISA7 SHOX2 SHROOM3 SKAP2 SLC11A1 SLC12A4 SLC14A1 SLC16A3 SLC16A9 SLC24A3 SLC25A24 SLC25A48 SLC2A3 SLC31A2 SLC43A3 SLC8A3 SLIT1 SLN SMAD9 SMIM18 SMIM45 SMOC1 SNAP91 SNX10 SOCS3 SOD2 SOD3 SOX10 SOX21 SOX3 SOX4 SOX6 SOX8 SP100 SPHK1 SPHKAP SPOCD1 SPON2 SPP1 SPRY1 SPRY4 SQOR SRPX2 ST6GAL2 STEAP3 STPG1 SWAP70 SYCE2 SYNJ2 SYNPO SYTL2 TAGLN TAGLN2 TCEA3 TCF12 TENT5B TGFB2 TGFBI THBS1 THNSL2 THRA TIMP1 TLCD3B TM4SF1 TMBIM1 TMEM100 TMEM144 TMEM176A TMEM176B TMSB10 TMSB4X TMT1B TNFAIP6 TNFRSF11B TNFRSF12A TNK2 TNR TOM1L1 TOX3 TPPP3 TREM1 TRH TRIM67 TRIP6 TSHR TSPOAP1 TSTD1 TTC12 TUB TUBA1C TUBB6 TWIST1 TYMP UNC5A UPP1 USH1C USP49 UST VASN VEGFA VIM VIPR2 VRK2 VSTM2A VWA1 WNT7B WWTR1 YPEL4 ZBTB16 ZDHHC11B ZDHHC22 ZDHHC23 ZNF385D ZNF488
Column: 12967_2022_3713_MOESM12_ESM.xlsx-CGGA325_limma-id
Caption: threshold of false discovery rate (FDR) < 0.05 and |log2(fold change)|> 1 (Additional file **12**)  Additional file 12: Table S1. DEGs identified for non-m6A-related NAS model construction

Genes (1451): A2M A4GALT ABCC3 ABCC8 ABHD12B ABRACL ACAA2 ACSL1 ACSS3 ACTA2 ACTG2 ACTN1 ADA2 ADAM12 ADAM19 ADAMTS1 ADAMTS14 ADAMTS2 ADAMTS3 ADAMTS4 ADAMTS7 ADCY1 ADCY8 ADCYAP1 ADGRA2 ADGRE1 ADGRE2 ADGRL2 ADORA1 ADPRH AFAP1L1 AGAP2 AGAP4 AGBL2 AHNAK2 AHR AK4 AK5 AKAP12 ALDH1A3 ALOX5 ALOX5AP ALPK2 ALPK3 AMIGO2 AMPD3 ANG ANGPT1 ANGPT2 ANGPTL2 ANGPTL4 ANKRD65 ANO1 ANPEP ANTXR2 ANXA1 ANXA2 APLN APOBEC3C APOBEC3F APOBEC3G APOC2 APOL1 AQP3 AQP5 AQP9 AREG ARHGAP18 ARHGAP29 ARHGAP30 ARHGEF28 ARL4C ARPC1B ARSF ARSI ARSJ ARX ASIC3 ASIC4 ASPM ASPN ASS1 ATF5 ATOH8 ATP2B1 B3GAT2 B3GNT5 B3GNT7 B4GALNT3 BACE2 BARX1 BATF BCAN BCAT1 BCL11A BCL2A1 BCL3 BCR BDKRB2 BEST3 BEX5 BGN BHLHE40 BHMT2 BIRC3 BIRC5 BMAL2 BMP2 BNC2 BOK BRINP2 BST1 BST2 BTBD17 C11orf87 C16orf89 C1QA C1QB C1QC C1QL3 C1QL4 C1QTNF1 C1R C1RL C1S C1orf115 C1orf54 C2 C3orf80 C5AR1 C6orf141 C7orf57 CA12 CA2 CA3 CABP1 CABP4 CACNG2 CACNG3 CACNG5 CACNG6 CADM2 CALB2 CALHM2 CALHM6 CALU CALY CAMK1G CAMK2A CAMKK1 CAMKV CAP2 CAPG CARD16 CARTPT CASP1 CASP4 CASP8 CASP9 CATSPERZ CAV1 CAV2 CAVIN1 CAVIN3 CBLN3 CBLN4 CBR1 CCDC122 CCDC152 CCDC3 CCDC8 CCK CCKBR CCL18 CCL2 CCL20 CCL5 CCL8 CCN1 CCN4 CCNB1 CCNB2 CCR1 CCR5 CCRL2 CD109 CD14 CD163 CD180 CD2 CD248 CD274 CD300A CD300C CD300E CD300LF CD302 CD3D CD3E CD40 CD44 CD48 CD52 CD53 CD55 CD58 CD6 CD68 CD69 CD70 CD74 CD79B CD8A CD93 CDC20 CDC42EP5 CDCA2 CDCA7L CDCA8 CDCP1 CDH19 CDH20 CDH6 CDH8 CDHR1 CDKL2 CDS1 CEMIP2 CENPA CENPE CES1 CFAP45 CFD CFH CFI CGAS CGNL1 CHAF1B CHI3L1 CHI3L2 CHL1 CHN1 CHN2 CHODL CHRDL2 CHRM3 CHRNA1 CHRNA9 CHST2 CHST6 CHST9 CHSY3 CISH CKMT2 CLCA4 CLCF1 CLDN1 CLDN10 CLDN11 CLEC12A CLEC5A CLEC7A CLIC1 CLMP CLSPN CLUL1 CNDP1 CNMD CNN1 CNR1 CNTN2 CNTNAP3 CNTNAP3B COCH COL12A1 COL13A1 COL14A1 COL15A1 COL18A1 COL1A1 COL1A2 COL21A1 COL23A1 COL2A1 COL3A1 COL4A1 COL4A2 COL5A1 COL5A2 COL5A3 COL6A1 COL6A2 COL6A3 COL8A1 COL8A2 COL9A3 COLEC11 COLEC12 COPZ2 COX7A1 COXFA4L2 COXFA4L3 CP CPA4 CPM CPNE4 CPNE6 CPNE7 CPNE8 CPNE9 CPPED1 CPQ CPVL CPXM2 CPZ CRABP1 CRACDL CRB2 CREG2 CRIP3 CRTAC1 CRYAB CRYM CSF2RB CSF3 CSMD3 CST7 CSTA CTHRC1 CTSB CTSC CTSL CTSS CTSZ CTTNBP2 CXCL1 CXCL14 CXCL3 CXCL5 CXCL6 CXCL8 CXCR4 CXXC4 CYB561 CYB5R2 CYGB CYP11A1 CYP19A1 CYP1B1 CYP26B1 CYP27A1 CYP2D7 CYP2E1 CYP4X1 CYTH4 CYTIP CYTL1 DAPP1 DBNDD1 DCAF5 DCBLD2 DCN DCTD DDIT4L DDN DDR2 DEFA1 DENND2D DEPDC1 DEPP1 DES DGCR6 DHRS2 DIRAS3 DISP3 DKK1 DLC1 DLGAP5 DLK1 DLL3 DLX1 DLX2 DLX5 DLX6 DMRT2 DMRTA2 DNAAF1 DNAI1 DNAJA4 DOK3 DPEP1 DPP4 DPT DPYD DRAXIN DSC2 DSCAM DSCAML1 DUSP2 DUSP4 DUSP5 DUSP6 DYNLT3 DYNLT5 DYSF E2F7 ECHDC3 ECM1 ECRG4 ECSCR EFEMP2 EFNA5 EFNB2 EGFLAM EHD4 EID3 ELF3 ELF4 ELOVL1 EMB EMILIN1 EMILIN2 EMILIN3 EMP1 EMP2 EMP3 EMX1 EN1 EN2 ENC1 ENG ENPEP ENPP2 ENPP6 EOLA1 EPCIP EPHA2 EPHA3 EPHA5 EPHA7 EPHB2 EPHB6 EPHX4 EPSTI1 ERICH3 ERMN ERRFI1 ESM1 EVA1B EVC EVI2B EYA4 F13A1 F2RL2 F3 F5 FABP3 FABP5 FABP7 FAM110B FAM110C FAM114A1 FAM181A FAM181B FAM20A FAM20C FAM43A FAM47E-STBD1 FAM50B FAM78B FAM81B FAS FBLIM1 FBLN1 FBLN2 FBLN7 FBN3 FBP1 FBXO17 FCER1G FCGBP FCGR2A FCGR2B FCGR2C FCGR3A FCGR3B FCN1 FERMT1 FES FEZF1 FGF17 FGFBP2 FHL2 FILIP1L FKBP1B FKBP9 FLNC FLRT1 FMNL1 FMOD FN1 FNDC3B FOLH1 FOSL1 FOSL2 FPR1 FPR2 FPR3 FREM2 FRMD4B FRZB FSTL1 FTL FUCA2 FXYD2 FXYD6 FYB1 FZD2 FZD6 FZD8 G0S2 GABRA1 GABRA2 GABRA4 GABRA5 GABRB2 GAD2 GAL GALNT13 GALNT17 GALNT4 GALNT6 GAP43 GAPT GAS2L3 GBP5 GCH1 GCNT1 GDA GDAP1L1 GDF10 GDF15 GGACT GJA5 GJB1 GJB2 GJB6 GJC1 GLRX GLT1D1 GMFG GNA15 GNG12 GNG3 GNLY GPC3 GPC5 GPD1 GPNMB GPR12 GPR183 GPR22 GPR3 GPR37 GPR65 GPR84 GPRC5A GPX8 GRB10 GRB14 GREM1 GRIA4 GRIK1 GRIK2 GRIN2A GRM3 GRM5 GSDMD GSTM5 GZMH GZMK H2BC11 H2BC12 H3C10 H4C8 HAMP HAND2 HAPLN1 HAVCR2 HBA1 HBA2 HBB HCLS1 HCN1 HDHD3 HENMT1 HES6 HEYL HFE HGF HHIP HIP1R HIVEP3 HK3 HLA-B HLA-DMA HLA-DMB HLA-DOA HLA-DPA1 HLA-DPB1 HLA-DQA1 HLA-DQA2 HLA-DQB1 HLA-DRA HLA-DRB1 HLA-DRB5 HMOX1 HMSD HOATZ HOXA10 HOXA3 HOXA5 HOXA6 HOXA7 HOXA9 HOXB2 HOXB3 HOXB7 HOXC6 HOXC9 HOXD10 HOXD11 HOXD13 HOXD9 HP HPRT1 HPS1 HPSE2 HRH1 HS3ST3A1 HS3ST3B1 HS3ST4 HS6ST3 HSD11B1 HSPA1B HSPA6 HSPB1 HSPB3 HSPB7 HSPG2 HTATIP2 HTR5A HTRA3 HYCC1 IBSP ICAM1 ICOSLG IER3 IFI30 IFITM1 IFITM2 IFITM3 IGF2 IGF2BP2 IGF2BP3 IGFBP2 IGFBP3 IGFBP4 IGFBP5 IGFBP6 IGFBP7 IGFBPL1 IGFN1 IGLL5 IKBIP IL10 IL10RA IL13RA1 IL13RA2 IL18 IL1B IL1R1 IL1R2 IL1RAP IL1RN IL21R IL2RA IL4I1 IL4R IL6 IL7R IMPA2 IQGAP1 IRAK2 ISG20 ISLR ISLR2 ITGA1 ITGA2 ITGA3 ITGA4 ITGA5 ITGAL ITGB1 ITGB2 ITGBL1 ITPKC ITPR1 JAK3 JCHAIN JHY JPH1 JUNB KCNAB2 KCNC2 KCNE3 KCNE4 KCNE5 KCNIP4 KCNJ11 KCNJ2 KCNJ4 KCNK1 KCNK9 KCNN2 KCNN4 KCNS1 KCTD14 KDELR3 KHDRBS2 KHNYN KIAA0040 KIAA1217 KIF4A KLF15 KLF5 KLHL26 KLHL29 KLHL4 KLK6 KLK7 KRT18 KRT7 KRT8 KYNU LACC1 LAIR1 LAMA2 LAMB1 LAMC1 LAMC3 LAPTM5 LATS2 LCK LCP1 LCP2 LCTL LDHA LGALS1 LGALS3 LGI1 LGR6 LHFPL2 LHX6 LIF LILRA2 LILRA6 LILRB1 LILRB3 LITAF LNX1 LOX LOXL1 LOXL2 LPAR1 LPIN3 LRATD2 LRIG1 LRP2 LRRC2 LRRC25 LRRC61 LRRK2 LRRN4CL LTBP2 LTBR LTF LUM LUZP2 LXN LY75 LY96 LYN LZTS1 MAB21L1 MAG MAL MAL2 MALL MAML3 MAN1C1 MAOB MAP3K7CL MAP3K8 MAP7D2 MAPK13 MAPK15 MARCO MARVELD1 MBOAT1 MCAM MCUB MDK ME1 MEDAG MEF2C MELK MEOX2 MET MFAP2 MFAP4 MFAP5 MGAT4C MGP MGST1 MIA MICA MICAL2 MLPH MMP1 MMP11 MMP13 MMP14 MMP19 MMP7 MMP9 MMRN1 MN1 MNDA MOG MOXD1 MPPED1 MPZ MPZL2 MRAP2 MRC2 MS4A6A MSC MSMP MSN MSR1 MST1 MSTN MSX2 MT1A MT1H MT1M MTHFD2 MUC12 MX1 MX2 MXRA5 MXRA7 MYADM MYBL2 MYBPH MYBPHL MYCN MYH7 MYL12A MYL9 MYLK MYO16 MYO1B MYO1G MYO5B MYOF MYOZ3 MYRF NAMPT NCF2 NCOR2 NDRG1 NECAB1 NEFH NEFL NEFM NEK2 NELL2 NEU4 NEUROD2 NEUROD6 NFAM1 NFKBIZ NGB NGFR NHLH1 NHSL3 NIBAN1 NID2 NINJ2 NIPAL2 NIPAL3 NIPSNAP3A NKD1 NKX2-5 NKX6-1 NMNAT3 NMU NNAT NNMT NODAL NOG NOS2 NOX4 NPAS4 NPIPA5 NPIPA7 NPIPB11 NPIPB3 NPIPB6 NPIPB9 NPNT NPTX1 NPTX2 NPY1R NQO1 NR2E1 NR2F2 NRGN NRIP2 NRIP3 NRP1 NTS NUAK1 NUAK2 OAF OAS1 OAS2 OASL OCIAD2 OGN OLFM3 OLFML1 OLFML2A OLFML2B OLFML3 OLIG1 OPALIN OPHN1 OPLAH OPN3 OR7A5 OSBPL10 OSM OSMR OSR2 OSTF1 OTOS OTX1 OXTR P2RY6 P3H2 P4HA2 P4HA3 PACSIN1 PAK1 PAK6 PALM2AKAP2 PAMR1 PAPPA2 PARVB PAX3 PCDH15 PCDHA6 PCDHGA1 PCDHGA10 PCDHGA11 PCDHGA6 PCDHGB4 PCK1 PCLO PCOLCE PDCD1LG2 PDE1C PDGFD PDK3 PDLIM1 PDLIM3 PDLIM4 PDPN PDZK1IP1 PHETA2 PHLDA2 PHYHIP PHYHIPL PI3 PID1 PIEZO2 PIK3CD PIK3CG PITX1 PITX2 PKIB PLA2G2A PLA2G5 PLA2R1 PLAAT5 PLAC8 PLAGL1 PLAT PLAU PLAUR PLB1 PLBD1 PLD1 PLD5 PLEK PLEK2 PLEKHA4 PLEKHS1 PLIN2 PLK2 PLLP PLN PLOD2 PLP2 PLPP2 PLS3 PLSCR1 PLVAP PLXND1 PMP22 PNOC PNPLA4 PODN PODNL1 POGLUT3 POPDC1 POPDC3 POSTN POU4F1 PPBP PPCS PPFIBP1 PPIC PPL PPP1R15A PPP1R16B PPP1R17 PRF1 PRICKLE3 PRKCB PRKCG PRLHR PROCR PRPS2 PRR16 PRRG3 PRSS23 PRSS3 PSRC1 PSTPIP1 PTCH1 PTER PTGER4 PTGR1 PTGS1 PTGS2 PTHLH PTPN3 PTPN5 PTPN7 PTPRC PTPRH PTPRR PTX3 PVALB PYGL QNG1 QPCT RAB32 RAB34 RAB36 RAB42 RAC2 RARRES1 RARRES2 RASA4 RASA4B RASAL1 RASGEF1A RASGRF2 RASL10A RASSF5 RBFOX1 RBM24 RBM47 RBP1 RBP4 RCAN1 RCAN2 RCAN3 RDH10 RERG RETN RGR RGS14 RGS16 RGS3 RGS4 RGS6 RGS8 RGS9 RHBDL2 RHOD RHOH RHOJ RIN1 RINL RNASE2 RNASE3 RNASE4 RNF128 RNF135 RNF212 ROR1 RPL39L RPP25 RPRML RPS6KA1 RRAD RRM2 RSAD2 RSPO2 RTN4RL1 RUBCNL RUNX1 RYR2 S100A11 S100A13 S100A4 S100A6 S100A8 S100A9 S1PR3 S1PR5 SAA1 SAA2 SACK1D SAMD9L SAMSN1 SAP25 SARDH SASH3 SAT1 SCG3 SCGN SCIN SCN1B SCN3A SCN7A SDC1 SDC2 SEC14L5 SEC24D SEC31B SEC61G SECTM1 SEL1L3 SELENBP1 SELENOM SEMA3A SEMA3D SEMA3E SEMA3F SEMA5B SERINC2 SERPINA1 SERPINA3 SERPINA5 SERPINB1 SERPINB8 SERPINE1 SERPINF1 SERPING1 SERPINH1 SERPINI1 SEZ6L SFRP2 SFRP4 SGMS2 SH2D4A SH2D5 SHCBP1 SHD SHH SHOX2 SHROOM3 SIGLEC7 SIGLEC9 SIRPB2 SKAP2 SLA SLAMF8 SLC10A4 SLC11A1 SLC12A4 SLC12A7 SLC13A5 SLC14A1 SLC16A10 SLC16A3 SLC17A7 SLC17A8 SLC20A1 SLC22A15 SLC24A2 SLC25A24 SLC25A45 SLC25A48 SLC26A2 SLC2A10 SLC2A3 SLC30A3 SLC31A2 SLC32A1 SLC39A12 SLC39A8 SLC43A3 SLC47A1 SLC49A3 SLC6A17 SLC6A7 SLC7A10 SLFN12 SLIT2 SLPI SMAGP SMIM10 SMIM43 SMOC1 SMYD2 SNAI1 SNAI2 SNAP25 SNCA SNCG SNX10 SNX20 SOCS2 SOCS3 SOD2 SOD3 SOX10 SOX3 SOX6 SOX8 SP100 SP140L SP9 SPAG4 SPHK1 SPHKAP SPINK8 SPINT1 SPMIP6 SPOCD1 SPON2 SPP1 SPRED3 SPRY1 SPRY4 SQOR SRGN SRPX2 SSC5D SSX2IP ST14 ST18 ST6GAL2 ST6GALNAC5 ST8SIA4 STAC STAT4 STC1 STEAP1 STEAP1B STEAP3 STPG1 STRA6 SULT1A1 SULT4A1 SUSD2 SV2B SVIL SWAP70 SYCE2 SYN2 SYNGR2 SYNGR3 SYNJ2 SYNPO SYNPR SYT1 SYT13 SYT7 SYTL2 TAC3 TAGLN TAGLN2 TBR1 TC2N TCEA3 TCEAL6 TCF12 TDO2 TEAD2 TEAD4 TENM2 TENM3 TENT5A TENT5B TESPA1 TEX26 TFAP2E TFEC TFPI2 TGFB2 TGFBI TGFBR2 TGM2 THBD THBS1 THEMIS2 THNSL2 TICAM2 TIFA TIMP1 TIPE1 TK1 TKTL1 TLCD3B TLR1 TLR2 TLR7 TM4SF1 TMBIM1 TMEM100 TMEM125 TMEM130 TMEM132D TMEM144 TMEM176A TMEM176B TMEM185B TMEM200A TMEM71 TMSB10 TMSB4X TMT1B TNC TNFAIP3 TNFAIP6 TNFAIP8 TNFRSF10C TNFRSF10D TNFRSF11A TNFRSF11B TNFRSF12A TNFRSF14 TNFRSF1A TNFRSF1B TNFSF10 TNFSF14 TNFSF8 TNK2 TNNT2 TNNT3 TNR TOGARAM2 TOM1L1 TOX TP53I11 TP73 TPBG TREM1 TRH TRIM29 TRIM38 TRIM59 TRIM67 TRIP6 TRPC6 TRPM3 TRPM8 TSHR TSPAN2 TSTD1 TTC12 TTC39A TUBA1C TUBA4A TUBB6 TVP23C-CDRT4 TWIST1 TXLNB TYMP TYMS UBASH3B UBXN10 ULBP2 UNC13C UNC5C UPP1 USH1C VAMP5 VAMP8 VASN VAV3 VIM VIP VIPR2 VNN2 VRK2 VSNL1 VWA1 VWCE VWF WIPF3 WIPI1 WNT4 WNT7B WTIP WWTR1 XAF1 XKR7 XKR8 YWHAH ZBBX ZBTB16 ZCCHC12 ZDHHC22 ZDHHC23 ZFP36 ZFP57 ZMYND12 ZNF385B ZNF385C ZNF385D ZSCAN1
Column: 12967_2022_3713_MOESM12_ESM.xlsx-CGGA325_edgeR-id
Caption: threshold of false discovery rate (FDR) < 0.05 and |log2(fold change)|> 1 (Additional file **12**)  Additional file 12: Table S1. DEGs identified for non-m6A-related NAS model construction

Genes (1631): A2M A4GALT ABCA5 ABCC3 ABCC8 ABCG4 ABHD12B ABRACL ACAA2 ACSL1 ACSS3 ACTA2 ACTG2 ACTN1 ADA2 ADAM12 ADAM19 ADAMDEC1 ADAMTS1 ADAMTS14 ADAMTS2 ADAMTS3 ADAMTS4 ADAMTS7 ADAMTSL4 ADCY1 ADCY8 ADCYAP1 ADGRA2 ADGRE1 ADGRE2 ADGRL2 ADGRL4 ADM ADORA1 ADPRH ADRA1B AFAP1L1 AGAP4 AHNAK2 AHR AK4 AK5 AKAP12 AKAP14 ALDH1A3 ALK ALKAL2 ALOX5 ALOX5AP ALPK2 ALPK3 AMIGO2 AMPD3 AMZ1 ANG ANGPT1 ANGPT2 ANGPTL2 ANGPTL4 ANKRD35 ANKRD65 ANO1 ANPEP ANTXR2 ANXA1 ANXA2 APLN APOBEC3C APOBEC3F APOBEC3G APOBR APOC2 APOL1 APOL4 AQP3 AQP5 AQP9 AREG ARHGAP15 ARHGAP18 ARHGAP20 ARHGAP29 ARHGAP30 ARHGEF28 ARL4C ARPC1B ARSF ARSI ARSJ ARX ASIC3 ASIC4 ASPM ASPN ASS1 ATAD3C ATF5 ATG9B ATOH8 ATP1B1 ATP2A3 ATP2B1 AUNIP AURKA B3GAT2 B3GNT5 B3GNT7 B4GALNT3 BACE2 BARX1 BATF BCAN BCAT1 BCL11A BCL2A1 BCL3 BCR BDKRB2 BEST3 BEX5 BGN BHLHE40 BHMT2 BIRC3 BIRC5 BMAL2 BMP2 BNC2 BOK BRINP2 BRIP1 BST1 BST2 BTBD17 C10orf105 C11orf87 C16orf89 C1QA C1QB C1QC C1QL3 C1QL4 C1QTNF1 C1R C1RL C1S C1orf115 C1orf54 C2 C3orf80 C5AR1 C5AR2 C6orf118 C6orf141 C7 C7orf57 CA12 CA2 CA3 CA9 CABP1 CABP4 CACNG2 CACNG3 CACNG5 CADM2 CALB2 CALHM2 CALHM6 CALU CALY CAMK1G CAMK2A CAMKK1 CAMKV CAP2 CAPG CAPSL CARD16 CARD6 CARTPT CASP1 CASP4 CASP8 CASP9 CATSPERZ CAV1 CAV2 CAVIN1 CAVIN3 CBLN3 CBLN4 CBR1 CCDC122 CCDC152 CCDC3 CCDC8 CCK CCKBR CCL2 CCL20 CCL5 CCL8 CCN1 CCN4 CCNA1 CCNB1 CCNB2 CCR1 CCR5 CCRL2 CD109 CD14 CD163 CD180 CD2 CD22 CD248 CD274 CD300A CD300C CD300E CD300LF CD302 CD3D CD3E CD40 CD44 CD48 CD52 CD53 CD55 CD58 CD6 CD68 CD69 CD7 CD70 CD74 CD79B CD86 CD8A CD93 CDC20 CDC42EP5 CDC6 CDCA2 CDCA7L CDCA8 CDCP1 CDH19 CDH6 CDH8 CDHR1 CDKL2 CDKN3 CDR2 CDS1 CEACAM21 CELSR1 CEMIP2 CENPA CENPE CENPF CEP55 CES1 CFAP100 CFAP107 CFAP144 CFAP45 CFAP54 CFAP90 CFD CFH CFI CGAS CHAC1 CHAF1B CHD5 CHI3L1 CHI3L2 CHL1 CHN1 CHN2 CHODL CHRDL2 CHRM3 CHRNA1 CHRNA9 CHST2 CHST6 CHST9 CHSY3 CIITA CIMIP2B CISH CKMT2 CLCA4 CLCF1 CLDN1 CLDN10 CLDN11 CLEC12A CLEC5A CLEC7A CLIC1 CLMP CLSPN CLUL1 CMTM7 CNDP1 CNMD CNN1 CNR1 CNTN2 CNTNAP3 CNTNAP3B COCH COL12A1 COL13A1 COL14A1 COL15A1 COL18A1 COL1A1 COL1A2 COL21A1 COL23A1 COL3A1 COL4A1 COL4A2 COL5A1 COL5A2 COL5A3 COL6A2 COL6A3 COL8A1 COL8A2 COL9A3 COLEC11 COLEC12 COPZ2 COX7A1 COXFA4L3 CP CPA4 CPM CPNE4 CPNE6 CPNE7 CPNE8 CPNE9 CPPED1 CPQ CPVL CPXM2 CPZ CRABP1 CRACDL CRB2 CREG2 CRIP3 CRTAC1 CRYM CSF2RB CSF3 CSMD3 CST7 CSTA CTBS CTHRC1 CTSB CTSC CTSL CTSS CTSZ CTTNBP2 CXCL1 CXCL10 CXCL11 CXCL14 CXCL5 CXCL6 CXCL8 CXCL9 CXCR4 CXXC4 CYB561 CYB5R2 CYGB CYP11A1 CYP19A1 CYP1B1 CYP26B1 CYP27A1 CYP2D7 CYP2E1 CYP4X1 CYSLTR2 CYTH4 CYTIP CYTL1 DAPP1 DBNDD1 DCAF5 DCBLD2 DCN DCTD DDIT4L DDN DDR2 DEFA1 DENND2D DEPDC1 DEPP1 DERL3 DES DHRS2 DIRAS3 DISP3 DKK1 DLC1 DLEU7 DLGAP5 DLK1 DLL3 DLX1 DLX2 DLX5 DLX6 DMRT2 DMRTA2 DNAH11 DNAH9 DNAJA4 DNAJC22 DOCK5 DOK3 DPEP1 DPP4 DPYD DRAXIN DRC1 DRC12 DSC2 DSCAM DSCAML1 DUSP2 DUSP4 DUSP5 DUSP6 DYDC2 DYNLT3 DYNLT5 DYSF E2F7 E2F8 ECHDC3 ECM1 ECRG4 ECSCR EFCAB10 EFCAB12 EFEMP2 EFNA5 EFNB2 EGFLAM EHD4 EID3 ELF3 ELF4 ELK3 ELOVL1 EMB EMILIN1 EMILIN2 EMILIN3 EMP1 EMP2 EMP3 EMX1 EN1 EN2 ENC1 ENG ENPEP ENPP2 ENPP6 EOLA1 EPCIP EPHA1 EPHA2 EPHA3 EPHA5 EPHA7 EPHB2 EPHB6 EPHX4 EPSTI1 ERICH3 ERMN ERRFI1 ESM1 EVA1A EVA1B EVC EVI2B EYA4 F13A1 F2RL2 FABP3 FABP5 FABP6 FABP7 FAM110B FAM110C FAM114A1 FAM181A FAM181B FAM20A FAM20C FAM43A FAM47E-STBD1 FAM50B FAM78B FAM81B FAS FBLIM1 FBLN1 FBLN2 FBLN7 FBN3 FBP1 FBXO17 FCER1G FCGBP FCGR2A FCGR2B FCGR2C FCGR3A FCGR3B FCHSD1 FCN1 FERMT1 FES FEZF1 FGF17 FGFBP2 FGL2 FHL2 FILIP1L FKBP1B FKBP9 FLNC FLRT1 FMN1 FMNL1 FMOD FN1 FNDC3B FNDC9 FOLH1 FOSB FOSL1 FOSL2 FOXJ1 FOXP2 FOXS1 FPR1 FPR2 FPR3 FREM2 FRMD4B FRZB FSTL1 FTL FUCA2 FXYD2 FXYD6 FYB1 FZD2 FZD6 FZD8 G0S2 GABRA1 GABRA2 GABRA4 GABRA5 GABRB2 GAD2 GAL GALNT13 GALNT17 GALNT4 GALNT6 GAP43 GAPT GAS2 GAS2L3 GBP5 GCH1 GCLM GCNT1 GDA GDF10 GDF15 GGACT GGN GJA5 GJB1 GJB2 GJB6 GJC1 GLI1 GLRA2 GLRX GLT1D1 GMFG GNA14 GNA15 GNG12 GNG3 GNGT2 GNLY GPC5 GPD1 GPNMB GPR12 GPR183 GPR22 GPR3 GPR37 GPR62 GPR65 GPR84 GPRC5A GPRIN3 GPX8 GRB10 GRB14 GREB1L GREM1 GRIA4 GRIK1 GRIK2 GRIN2A GRM2 GRM3 GRM5 GSDMD GSTM5 GSX2 GXYLT2 GZMA GZMB GZMH GZMK H2BC11 H2BC12 H3C10 H4C8 HACD1 HACD4 HAMP HAND2 HAPLN1 HAPLN4 HAVCR2 HCLS1 HCN1 HDHD3 HENMT1 HERC5 HEYL HFE HGF HHEX HHIP HIP1R HIVEP3 HK2 HK3 HLA-B HLA-DMA HLA-DMB HLA-DOA HLA-DPA1 HLA-DPB1 HLA-DQA1 HLA-DQA2 HLA-DQB1 HLA-DRA HLA-DRB1 HLA-DRB5 HMOX1 HMSD HOATZ HOPX HOXA10 HOXA2 HOXA3 HOXA4 HOXA5 HOXA6 HOXA7 HOXA9 HOXB2 HOXB3 HOXB7 HOXC10 HOXC6 HOXC9 HOXD10 HOXD11 HOXD13 HOXD9 HP HPD HPN HPRT1 HPS1 HPSE2 HRC HRH1 HS3ST3A1 HS3ST3B1 HS3ST4 HS6ST3 HSD11B1 HSPA1B HSPA6 HSPB1 HSPB2 HSPB3 HSPB7 HSPG2 HTATIP2 HTR5A HTRA3 HYCC1 IBSP ICAM1 ICAM5 ICOSLG IER3 IFI30 IFITM1 IFITM2 IFITM3 IGF2 IGF2BP2 IGF2BP3 IGFBP2 IGFBP3 IGFBP4 IGFBP5 IGFBP6 IGFBP7 IGFN1 IGLL5 IKBIP IKBKE IL10 IL10RA IL11 IL13RA1 IL13RA2 IL18 IL1B IL1R1 IL1R2 IL1RAP IL1RN IL20RA IL21R IL2RA IL2RG IL4I1 IL4R IL6 IL7R IMPA2 IQGAP1 IRAK2 ISG20 ISLR ISLR2 ITGA1 ITGA2 ITGA3 ITGA4 ITGA5 ITGAL ITGB1 ITGB2 ITGBL1 ITPKC ITPR1 ITPRIPL2 JAK3 JCHAIN JHY JPH1 JUNB KCNAB2 KCNC2 KCNC4 KCNE3 KCNE4 KCNE5 KCNIP4 KCNJ11 KCNJ2 KCNJ4 KCNJ5 KCNK1 KCNK13 KCNK9 KCNN2 KCNN4 KCNS1 KCTD14 KCTD8 KDELR3 KHDRBS2 KHNYN KIAA0040 KIAA0319 KIAA1217 KIF14 KIF18A KIF4A KLF15 KLF5 KLHL26 KLHL29 KLHL4 KLK6 KLK7 KRT18 KRT7 KRT8 KYNU LACC1 LAIR1 LAMA2 LAMB1 LAMB3 LAMC1 LAMC3 LAPTM5 LATS2 LCK LCP1 LCP2 LCTL LDAF1 LDHA LEFTY2 LGALS1 LGALS3 LGI1 LGR6 LHFPL2 LHX6 LIF LILRA2 LILRA6 LILRB1 LILRB3 LITAF LNX1 LOX LOXL1 LOXL2 LPAR1 LPCAT2 LPIN3 LRATD2 LRFN2 LRIG1 LRP2 LRP2BP LRRC2 LRRC25 LRRC61 LRRK2 LRRN4CL LTB LTBP2 LTBR LTF LUM LUZP2 LXN LY75 LY96 LYN LZTS1 MAB21L1 MAG MAL MAL2 MALL MAML3 MAN1C1 MAOB MAP3K19 MAP3K7CL MAP3K8 MAP7D2 MAPK13 MAPK15 MARCO MARVELD1 MBNL3 MBOAT1 MCAM MCHR1 MCUB MDK ME1 MEDAG MEF2C MELK MEOX2 MET MFAP2 MFAP4 MGAT4C MGP MGST1 MIA MICA MICAL2 MLPH MMP1 MMP11 MMP14 MMP19 MMP7 MMP9 MMRN1 MN1 MNDA MNX1 MOG MORN3 MOXD1 MPPED1 MPZL2 MRAP2 MRC2 MS4A6A MSC MSMP MSN MSR1 MST1 MSTN MSX2 MT1A MT1H MT1M MTTP MUC12 MX1 MX2 MXRA5 MXRA7 MYADM MYBL2 MYBPH MYBPHL MYCN MYH7 MYL12A MYL9 MYLK MYO15A MYO16 MYO1B MYO1D MYO1G MYO5B MYOF MYOZ3 MYRF NAMPT NAPB NCEH1 NCF2 NCOR2 NDRG1 NECAB1 NEFH NEFL NEFM NEK2 NELL2 NEU4 NEUROD2 NEUROD6 NFAM1 NFKBIZ NGB NGFR NHLH1 NHSL3 NIBAN1 NID2 NINJ2 NIPAL2 NIPAL3 NIPAL4 NIPSNAP3A NIPSNAP3B NKAIN2 NKD1 NKX2-5 NKX6-1 NMNAT3 NMU NNAT NNMT NODAL NOG NOS2 NOTCH3 NOX4 NPAS4 NPIPA5 NPIPA7 NPIPB11 NPIPB3 NPIPB6 NPIPB9 NPNT NPR1 NPTX1 NPTX2 NPY1R NQO1 NR2E1 NR2F2 NRGN NRIP3 NRP1 NSUN7 NUAK1 NUAK2 NXPH4 OAF OAS1 OAS2 OASL OCIAD2 OGN OLFM3 OLFML1 OLFML2A OLFML2B OLFML3 OLIG1 OPALIN OPHN1 OPLAH OPN3 OR7A5 OSBPL10 OSCAR OSM OSMR OSR2 OSTF1 OTOS OTX1 OXTR P2RY6 P3H2 P4HA2 P4HA3 PACSIN1 PAK1 PAK6 PALM2AKAP2 PAMR1 PAPPA2 PARVB PAX3 PCDH15 PCDHA6 PCDHGA1 PCDHGA10 PCDHGA11 PCDHGA12 PCDHGA6 PCDHGB4 PCLO PCOLCE PCSK1 PDCD1LG2 PDE1C PDE4C PDE7B PDGFD PDK3 PDLIM1 PDLIM3 PDLIM4 PDPN PDYN PDZK1IP1 PEX5L PHETA2 PHLDA2 PHYHIP PHYHIPL PI3 PID1 PIEZO2 PIK3CD PIK3CG PIK3R6 PITX1 PITX2 PKIB PLA2G2A PLA2G5 PLA2R1 PLAAT5 PLAC8 PLAGL1 PLAT PLAU PLAUR PLB1 PLBD1 PLD1 PLD5 PLEK PLEK2 PLEKHA4 PLEKHS1 PLIN2 PLK2 PLK3 PLLP PLN PLOD2 PLP2 PLPP2 PLS3 PLSCR1 PLVAP PLXND1 PMP22 PNOC PNPLA4 PODN PODNL1 POGLUT3 POPDC1 POPDC3 POSTN POU4F1 PPBP PPCS PPFIBP1 PPIC PPL PPP1R14A PPP1R15A PPP1R16B PPP1R3B PRAME PRELID2 PRF1 PRICKLE3 PRKCB PRKCG PRLHR PROCR PRPS2 PRR16 PRR29 PRRG3 PRSS23 PRSS3 PRSS36 PSRC1 PSTPIP1 PTCH1 PTER PTGER4 PTGES PTGR1 PTGS1 PTGS2 PTHLH PTPN3 PTPN5 PTPN7 PTPRC PTPRH PTPRR PTX3 PVALB PYGL QNG1 QPCT RAB11FIP1 RAB27A RAB32 RAB34 RAB36 RAB3D RAB42 RAC2 RAMP3 RARRES1 RARRES2 RASA4 RASA4B RASAL1 RASGEF1A RASGRF2 RASL10A RASSF3 RASSF5 RBFOX1 RBM24 RBM47 RBP1 RBP4 RBPMS RCAN1 RCAN2 RCAN3 RDH10 RERG RETN RGR RGS14 RGS16 RGS22 RGS3 RGS4 RGS6 RGS8 RGS9 RHBDL2 RHEBL1 RHOD RHOH RHOJ RIN1 RINL RIPK3 RNASE2 RNASE3 RNASE4 RNF128 RNF135 RNF212 ROPN1L ROR1 RPL39L RPP25 RPRML RPS6KA1 RRAD RRM2 RSAD2 RSPO2 RTN4RL1 RUBCNL RUNX1 RUNX2 RUNX3 RYR2 S100A11 S100A13 S100A3 S100A4 S100A6 S100A8 S100A9 S1PR3 S1PR5 SAA1 SAA2 SACK1D SAMD11 SAMD9 SAMD9L SAMSN1 SAP25 SARDH SASH3 SAT1 SCG3 SCIN SCN1B SCN3A SCN7A SDC1 SDC2 SEC14L5 SEC24D SEC31B SEC61G SECTM1 SEL1L3 SELENBP1 SELENOM SEMA3A SEMA3D SEMA3E SEMA3F SEMA5B SERINC2 SERPINA1 SERPINA3 SERPINA5 SERPINB1 SERPINB8 SERPINE1 SERPINF1 SERPING1 SERPINH1 SERPINI1 SERTAD1 SEZ6L SFRP2 SFRP4 SGMS2 SGO1 SH2D4A SH2D5 SHCBP1 SHD SHOX2 SHROOM3 SIGLEC14 SIGLEC7 SIGLEC9 SIRPB2 SKAP2 SLA SLAMF8 SLC10A4 SLC11A1 SLC12A4 SLC12A7 SLC13A5 SLC14A1 SLC16A10 SLC16A3 SLC17A6 SLC17A7 SLC17A8 SLC22A15 SLC24A2 SLC25A24 SLC25A45 SLC25A48 SLC26A2 SLC2A10 SLC2A3 SLC30A3 SLC31A2 SLC32A1 SLC39A12 SLC39A8 SLC43A3 SLC45A3 SLC47A1 SLC47A2 SLC49A3 SLC6A17 SLC6A6 SLC6A7 SLC7A10 SLC7A7 SLFN12 SLIT2 SLN SLPI SMAGP SMIM10 SMIM24 SMIM43 SMOC1 SMYD2 SNAI1 SNAI2 SNAP25 SNCA SNCG SNX10 SNX20 SOCS2 SOCS3 SOD2 SOD3 SOX10 SOX3 SOX6 SOX8 SP100 SP140L SP9 SPAG4 SPATA18 SPEF1 SPHK1 SPHKAP SPINK8 SPINT1 SPMIP6 SPOCD1 SPON2 SPP1 SPRED3 SPRY1 SPRY4 SQOR SRGN SRPX2 SSC5D SST SSX2IP ST14 ST18 ST6GAL2 ST6GALNAC5 ST8SIA4 STAC STAT4 STC1 STEAP1 STEAP1B STEAP3 STPG1 STRA6 SULT1A1 SULT4A1 SUSD2 SV2B SVIL SWAP70 SYCE2 SYN2 SYNGR2 SYNGR3 SYNJ2 SYNPO SYNPR SYT1 SYT13 SYT7 SYTL2 TAC3 TAGLN TAGLN2 TBR1 TC2N TCAF2 TCEA3 TCEAL6 TCF12 TDO2 TEAD2 TEAD4 TEKT1 TENM2 TENM3 TENT5A TENT5B TES TESPA1 TEX26 TFAP2E TFEC TFPI2 TGFB2 TGFBI TGFBR2 TGFBR3L TGM2 THBD THBS1 THEMIS2 THNSL2 TICAM2 TIFA TIGAR TIMP1 TIPE1 TK1 TLCD3B TLR1 TLR10 TLR2 TLR6 TLR7 TM4SF1 TMBIM1 TMC7 TMED7-TICAM2 TMEM100 TMEM125 TMEM130 TMEM132D TMEM144 TMEM176A TMEM176B TMEM185B TMEM200A TMEM225B TMEM235 TMEM278 TMEM37 TMEM71 TMSB10 TMSB4X TMT1B TNC TNFAIP3 TNFAIP6 TNFAIP8 TNFRSF10C TNFRSF10D TNFRSF11A TNFRSF11B TNFRSF12A TNFRSF14 TNFRSF1A TNFRSF1B TNFSF10 TNFSF14 TNFSF8 TNK2 TNNI2 TNNT2 TNR TOM1L1 TOR4A TOX TP53I11 TP73 TPBG TPPP3 TRABD2A TREM1 TRH TRIM29 TRIM38 TRIM59 TRIM67 TRIP6 TRPC6 TRPM3 TRPM8 TSHR TSHZ2 TSPAN2 TSTD1 TTC12 TTC39A TTPA TUBA1C TUBA4A TUBB6 TUFT1 TVP23C-CDRT4 TWIST1 TXLNB TYMP TYMS UBASH3B UBD UBXN10 ULBP2 UNC13C UNC5C UPP1 USH1C VAMP5 VAMP8 VASN VAV1 VAV3 VEGFA VGF VIM VIP VIPR2 VNN2 VRK2 VSNL1 VWA1 VWCE VWF WFDC2 WIF1 WIPF3 WIPI1 WNT10B WNT4 WNT7B WTIP WWTR1 XAF1 XKR7 XKR8 YWHAH ZBP1 ZBTB16 ZBTB42 ZCCHC12 ZDHHC22 ZDHHC23 ZFP36 ZFP57 ZMYND12 ZNF385B ZNF385C ZNF385D ZSCAN1
Column: 12967_2022_3713_MOESM12_ESM.xlsx-CGGA325_DESeq2-id
Caption: threshold of false discovery rate (FDR) < 0.05 and |log2(fold change)|> 1 (Additional file **12**)  Additional file 12: Table S1. DEGs identified for non-m6A-related NAS model construction

Genes (293): ABCC3 ABCC8 ADAM12 ADAMTS1 ADCY7 ADM AFP AGO2 AHSP ALAS2 ALPK2 AMBP ANGPTL6 ANPEP ATP6V0A4 ATP6V1C2 BARX1 BCL2L2-PABPN1 BIRC3 BLK BPIFB4 BTN1A1 C14orf180 C16orf89 C1QTNF4 C20orf204 C6orf141 CA4 CA9 CALCR CALY CAMK2B CBLN1 CBLN3 CCDC152 CCN1 CCN4 CD274 CD52 CD70 CDHR4 CDHR5 CDK6 CEMIP CEP85L CFAP45 CFC1 CHI3L2 CHIT1 CLCF1 CLDN3 CMYA5 CNFN CNTNAP3B COL10A1 COL12A1 COL15A1 COL17A1 COL1A1 COL1A2 COL2A1 COL3A1 COL5A1 COL5A2 COL6A1 COL6A2 COL6A3 COL8A2 COMP CORT COX7A1 CPA5 CPLX3 CPSF6 CPZ CRTAM CSAG2 CSAG3 CST6 CTIF CYP1B1 CYP27B1 DAO DCAF5 DIO3 DKK1 DPPA4 DRC5 DUSP4 EGFR EGR4 ELANE ELF3 EMILIN1 EMP1 EVC F13A1 FABP6 FAM114A2 FAM20A FAT2 FCAMR FCER2 FCN1 FCRLA FEV FN1 FOXD4L5 FOXL1 FST FXYD3 GALR2 GATA2 GBP5 GCGR GDF15 GLI1 GLIS3 GRIN3B GRM6 GRP H1-2 H2AC11 H2AC13 H2AC16 H2AC17 H2AC18 H2AC19 H2AC20 H2AC6 H2AC8 H2BC11 H2BC12 H2BC15 H2BC17 H2BC18 H2BC21 H2BC5 H2BC9 H3C10 H3C13 H3C14 H3C15 H3C4 H4C11 H4C14 H4C15 H4C8 H4C9 HBA1 HBA2 HBB HBG1 HBG2 HBM HHATL HK3 HMGA2 HOATZ HOXB5 HOXB6 HOXB7 HPN HTR4 HTRA3 IGLL5 IL17B IL1B INHBE IRF6 ITGA4 ITGA5 JSRP1 KAZALD1 KCNK5 KIF25 KISS1 KLF6 KRT17 KRT5 KRT8 LBH LDLRAD2 LDLRAD3 LIF LMAN1L LOX LOXL1 LOXL4 LTBP2 MAGEA12 MFAP4 MFAP5 MIA MLPH MMAB MMP9 MPZ MSMP MT3 MYB MYO3A MYOM3 MZB1 NBAS NFKBIZ NMU NOTUM NT5DC4 NTRK1 ODAD1 OLFM4 PAPPA2 PCDHGA3 PCDHGA5 PCOLCE PCP2 PDZK1IP1 PF4 PGA4 PGA5 PI3 PITX1 PLAT PLCH2 PLVAP PNLDC1 PNOC POLE POSTN PRELID2 PRG4 PRR35 PRRX2 PTGER1 PTGER4 PTGS2 PYGM RAX RDH10 RHOU RSPO4 RUNX1 S100A12 S100A14 S100A8 SBSN SCGN SCNN1A SCT SCUBE3 SEC61G SERPINB2 SERPINE1 SERPINH1 SH2D6 SHISA2 SINHCAF SLAMF9 SLC16A3 SLC6A3 SLC7A3 SMTNL2 SNAI2 SOCS3 SPOCD1 SPON2 SRPK3 STAB1 SYCP3 TACSTD2 TAFA3 TBX1 TFF3 TGFBI THBS1 TIMP1 TMEM235 TMPRSS5 TMPRSS9 TNFSF13B TNNC1 TP53TG5 TP63 TREM1 TRPS1 TRPV6 TSKS TSPYL6 WFIKKN2 ZKSCAN1 ZNF292 ZSCAN10
Column: 12967_2022_3713_MOESM12_ESM.xlsx-CGGA693_edgeR-id
Caption: threshold of false discovery rate (FDR) < 0.05 and |log2(fold change)|> 1 (Additional file **12**)  Additional file 12: Table S1. DEGs identified for non-m6A-related NAS model construction

Genes (29): ALKBH1 ALKBH3 ALYREF DKC1 DNMT1 DNMT3A DNMT3B FTO NOP2 NSUN2 NSUN3 NSUN4 NSUN5 NSUN6 NSUN7 PUS1 PUS3 PUS7 RPUSD2 TET2 TRDMT1 TRMT6 TRMT61A TRMT61B TRUB2 YBX1 YTHDC1 YTHDF2 YTHDF3
Column: 12967_2022_3713_MOESM16_ESM.xlsx-Non-m6A-Non-m6A-related_genes
Caption: threshold was set to 0.001 and |R| threshold was set to 0.4 (Additional file **16**)  Additional file 16: Table S5. The correlations between non-m6A or m6A regulators and related-lncRNAs

Paper: PMC9617417 (part 2 of 4)
